Gene lists read by software from the paper's tables and supplementary files (Rummagene). Names were converted to human gene symbols, whatever the organism studied; row order is not kept.

Genes (10): IRF2, MX2, IFNAR2, IFNAR1, H2AZ1, IRF3, IRF1, ISG15, IRF9, COPS5
Column: jrd-63-211.nxml--Gene
Caption: IRF3, IRF9, and H2AFZ were designed using Primer-BLAST (http://www.ncbi.nlm.nih.gov/tools/primer-blast/). Primer details are shown in **Table 1**  Information on primer sequences used for qRT-PCRMX1-aMX1BMX2ISG15IFNAR1IFNAR2COPS5IRF1IRF2IRF3IRF9H2AFZ

Paper: PMC5481623
